Paper: PMC11138017
Gene lists read by software from the paper's tables and supplementary files (Rummagene). Names were converted to human gene symbols, whatever the organism studied; row order is not kept.

Column: 13024_2024_Article_731.nxml-Table_1-Gene
Genes (7): SPPL2C NSF CRHR1 MAPT KANSL1 STH LINC02210-CRHR1
